Paper: PMC4286935
Gene lists read by software from the paper's tables and supplementary files (Rummagene). Names were converted to human gene symbols, whatever the organism studied; row order is not kept.

Column: 12859_2014_6683_MOESM4_ESM.csv--Unnamed_2
Caption: compared to and lastly a RBG color scheme (see Additional files 1, 2, 3, **4**)  Additional file 4: Complex_resolved.csv (background). (CSV 4 KB)
Genes (170): ACIN1, AQR, BCAS2, BUD13, BUD31, C9orf78, CACTIN, CCAR1, CCDC12, CD2BP2, CDC40, CDC5L, CDK10, CHERP, CRNKL1, CTNNBL1, CWC15, CWC22, CWC27, DDX23, DDX41, DDX42, DDX46, DHX15, DHX16, DHX35, DHX36, DHX8, EEF1A1, EFTUD2, EIF3A, EIF3B, EIF4A3, ELAVL1, ERH, FAM50A, GPATCH1, GPKOW, HNRNPA0, HNRNPA1, HNRNPA2B1, HNRNPA3, HNRNPAB, HNRNPC, HNRNPD, HNRNPR, HNRNPU, HNRNPUL1, HNRNPUL2, HSPA8, HTATSF1, IK, ISY1, KIN, LENG1, LSM2, LSM3, LSM4, LSM5, LSM6, LSM7, MAGOH, MATR3, MFAP1, MTREX, NAA38, NCBP1, NCBP2, NOSIP, PABPC1, PAXBP1, PCBP1, PHF5A, PLRG1, PPIE, PPIG, PPIH, PPIL1, PPIL2, PPIL3, PPWD1, PQBP1, PRCC, PRP4K, PRPF18, PRPF19, PRPF3, PRPF31, PRPF38A, PRPF4, PRPF40A, PRPF6, PRPF8, PUF60, RBM10, RBM17, RBM22, RBM25, RBM5, RBM8A, RBMX, RBMX2, RNF113A, RPSA, RUVBL2, SAP18, SART1, SDE2, SF1, SF3A1, SF3A2, SF3A3, SF3B1, SF3B2, SF3B3, SF3B4, SF3B5, SF3B6, SLU7, SMNDC1, SMU1, SNIP1, SNRNP200, SNRNP40, SNRNP70, SNRPA, SNRPA1, SNRPB, SNRPB2, SNRPC, SNRPD1, SNRPD2, SNRPD3, SNRPE, SNRPF, SNRPG, SNU13, SNW1, SRRM1, SRRM2, SRRT, SRSF1, SRSF10, SRSF6, SRSF7, SRSF9, STEEP1, SUGP1, SYF2, SYNCRIP, TCERG1, TFIP11, THOC5, THRAP3, TRA2B, TUBB, TXNL4A, U2AF1, U2AF2, U2SURP, USP39, WBP11, WBP4, WDR83, XAB2, YBX1, ZC3H18, ZCCHC8, ZMAT2, ZNF830
